Paper: PMC12289737 (part 2 of 2)
Gene lists read by software from the paper's tables and supplementary files (Rummagene). Names were converted to human gene symbols, whatever the organism studied; row order is not kept.

Column: 12035_2025_4900_MOESM1_ESM.xlsx-ID_2009-ID_2009
Genes (356): AASS, ABCC8, ABCD1, ACOX1, ACSL4, AFF2, AGA, AK1, ALDH18A1, ALDH3A2, ALDH4A1, ALDOA, ALG12, ALG2, ALG3, ALG6, AMT, ANTXR1, AP1S2, ARG1, ARHGEF6, ARHGEF7, ARHGEF9, ARSA, ASAH1, ASL, ASPA, ASPM, ASS1, ATN1, ATP2A2, ATP6AP2, ATP7A, ATR, ATRX, AVPR2, B4GALT1, B4GALT7, BBS1, BBS2, BBS4, BCKDHA, BCKDHB, BCOR, BCS1L, BRAF, BRWD3, BSCL2, BSND, BTD, CA2, CASK, CBS, CDH15, CDK8, CHD7, CLCN4, CLCNKB, CLN3, CLN5, CLN6, CLN8, COX10, CPS1, CREBBP, CRIPTO, CTSA, CUL4B, CYB5R3, CYP21A2, CYP27A1, DBT, DCX, DKC1, DLD, DLG3, DMPK, DNMT3B, DPAGT1, DPM1, DPYS, DUOX2, DYRK1A, EHMT1, EIF2AK3, EIF2S3, EMX2, EP300, ERCC2, ERCC3, ERCC5, ERCC6, ERCC8, FANCA, FANCB, FANCC, FBN1, FGD1, FGFR1, FGFR2, FGFR3, FH, FKRP, FKTN, FLNA, FRAS1, FTSJ1, FUCA1, G6PD, GALE, GALT, GAMT, GATM, GCDH, GCH1, GCSH, GDI1, GFAP, GK, GLB1, GLDC, GLI3, GM2A, GNAS, GNPAT, GNPDA1, GNS, GPC3, GPI, GRIA3, GRIN2B, GSS, GUSB, HCCS, HCFC1, HCRT, HDAC4, HDAC8, HESX1, HEXA, HEXB, HLCS, HMGCL, HPD, HPRT1, HSD17B10, HUWE1, IDS, IDUA, IGBP1, IGF1, IKBKG, IL10, IQSEC2, ITGA7, JAG1, KAT6B, KCNJ1, KCNJ11, KDM5C, KLF8, KMT2B, KMT2D, KRAS, L1CAM, LAMA2, LAMP2, LARGE1, LAS1L, LIMK1, LRPPRC, MAGT1, MAN2B1, MANBA, MAP2K1, MAP2K2, MAT1A, MBTPS2, MCCC1, MCCC2, MCOLN1, MED12, MED17, MED23, MGAT2, MID1, MKKS, MLYCD, MOCS1, MOCS2, MOGAT2, MOGS, MPDU1, MPP3, MT-ATP6, MT-CO1, MT-CO2, MT-CO3, MT-CYB, MT-ND5, MTCH1, MTHFR, MTM1, MTR, MTRR, MYO5A, NAA10, NAGLU, NBN, NDP, NDUFA1, NDUFS1, NDUFS2, NDUFS4, NDUFS7, NDUFS8, NDUFV1, NECTIN1, NEU1, NEXMIF, NHS, NKX2-1, NLRP2, NLRP3, NPC1, NPC2, NSD1, NSDHL, OAT, OCRL, OFD1, OPHN1, OTC, PAFAH1B1, PAH, PAK3, PANK2, PAX8, PC, PCCA, PCCB, PCDH19, PDHA1, PEPD, PEX1, PEX10, PEX12, PEX13, PEX16, PEX19, PEX2, PEX3, PEX5, PEX6, PEX7, PGK1, PHF6, PHF8, PLP1, PM20D1, PMM2, PNP, PODXL, POMGNT1, POMT1, PORCN, POU1F1, PPOX, PPT1, PQBP1, PRDX5, PRNP, PRPS1, PRSS12, PSAP, PTCH1, PTCH2, PTEN, PTHLH, PTPN11, PTS, QDPR, RAB3GAP1, RAB40AL, RAF1, RBM10, RPL15, RPS6KA3, SAR1B, SC5D, SCO2, SDHA, SERPINA2, SETBP1, SGSH, SHH, SHOC2, SHROOM4, SIX3, SLC12A1, SLC12A6, SLC16A2, SLC17A5, SLC25A15, SLC35C1, SLC4A4, SLC5A5, SLC7A7, SMC1A, SMPD1, SMS, SOS1, SOX10, SOX3, SPRED1, SRGAP3, SRPX2, STXBP1, SUOX, SURF1, SYN1, TAT, TBCE, TCF4, TCF7L2, TCN2, TG, TGIF1, THOC2, THPO, THRB, TIMM8A, TINAGL1, TPI1, TPO, TPP1, TSHB, TSHR, TSPAN7, TTF1, TTF2, UBA2, UBE2A, UBR1, UPF3B, XPA, YY1, ZDHHC15, ZDHHC9, ZEB2, ZIC2, ZNF384, ZNF41, ZNF674, ZNF711, ZNF81

Column: 12035_2025_4900_MOESM1_ESM.xlsx-ASD_Gandal-ASD_Gandal
Genes (1427): AASDHPPT, ABCA1, ABCA10, ABCB1, ABCB9, ABCC12, ABCG2, ABCG4, ABHD12, ABHD16B, ABHD18, ABHD2, ABHD3, ABHD4, ABLIM2, ABTB1, ACAA2, ACLY, ACOX2, ACSF2, ACSS3, ACTR1B, ACTR3C, ACY3, ACYP2, ADAM22, ADAM23, ADAMTSL1, ADCK1, ADCY1, ADCYAP1R1, ADGRL1, ADH5, ADO, ADORA1, ADRA1D, AFF1, AFF4, AFG3L2, AGBL3, AGPAT2, AGTRAP, AHNAK, AIDA, AIRE, AK3, AK4, AKAP12, AKAP13, AKAP6, AKNA, AKR1C3, ALDH18A1, ALDH4A1, ALDH9A1, ALG13, ALOX12B, ALPK1, AMZ1, ANAPC1, ANAPC15, ANAPC5, ANAPC7, ANK1, ANK3, ANKHD1-EIF4EBP3, ANKRD6, ANKS1B, ANKS6, ANO6, ANTXR2, ANXA2, ANXA6, APBB1, APOBEC3F, APOC1, APOE, APOL6, APPBP2, AQP3, ARF5, ARFGEF2, ARHGAP18, ARHGAP28, ARHGAP36, ARHGAP42, ARHGAP44, ARHGAP5, ARHGAP6, ARHGEF26, ARHGEF28, ARHGEF40, ARHGEF5, ARHGEF6, ARHGEF9, ARIH2, ARK2C, ARL6, ARMCX5, ARRDC3, ASAP3, ASB13, ASB8, ASH2L, ATG16L1, ATG2B, ATG4D, ATL1, ATP10B, ATP1A1, ATP1B1, ATP2B1, ATP2B2, ATP2B4, ATP5F1A, ATP5F1B, ATP5MC1, ATP6V0E1, ATP6V1A, ATP6V1C1, ATP6V1E1, ATR, ATRN, ATRNL1, BACE2, BAG3, BAZ1A, BBOF1, BBS7, BCAR3, BCCIP, BCL11A, BECN1, BIRC3, BLVRA, BLVRB, BMERB1, BMP2K, BNIP2, BPNT2, BRAF, BRPF1, BRSK1, BST2, BTF3L4, BTG1, BTN3A1, BTN3A3, C16orf89, C17orf67, C17orf75, C1QL1, C1R, C1S, C2CD2L, C2CD5, C3orf18, C3orf80, C4A, C4B, C5AR1, C6orf118, CA12, CA8, CABP1, CACHD1, CACNA2D2, CACNA2D3, CACNB1, CACNB4, CACNG2, CACNG7, CADM1, CADPS, CADPS2, CALM2, CAMK2G, CAMK4, CAMTA1, CAND1, CAPS2, CARNS1, CARS2, CASP4, CBFB, CBL, CCBE1, CCDC136, CCDC178, CCDC18, CCDC184, CCDC25, CCNG1, CCNK, CCSAP, CD180, CD34, CD40, CD44, CD46, CD58, CD59, CD63, CD81, CD83, CD99, CD99L2, CDC40, CDCP1, CDHR3, CDK12, CDK14, CDKN1A, CDKN2C, CDON, CELSR2, CENPN, CERCAM, CFAP36, CFAP53, CFAP92, CFL2, CFLAR, CHADL, CHAF1A, CHD3, CHGA, CHI3L2, CHIC1, CHML, CHMP3, CHORDC1, CHPT1, CHRNB3, CHST11, CIDEA, CILP2, CLASP2, CLCN3, CLCN4, CLDN11, CLEC2L, CLIC1, CLMP, CLPX, CLU, CMC2, CMC4, CNN3, CNOT6, COG5, COL21A1, COL25A1, COL4A5, COL9A3, COLGALT1, COPS3, COPS7A, CORO2A, COX4I2, COX7A1, CPLX1, CPLX2, CPNE3, CPSF3, CRADD, CREM, CRH, CRKL, CRTAC1, CSF1, CSRNP3, CSTB, CTBP2, CTH, CTPS1, CTSC, CTSZ, CTTNBP2, CTXN3, CUEDC1, CUTA, CXCL5, CXXC4, CYB5R2, CYB5R4, CYFIP1, CYP11A1, CYP26B1, CYP2S1, CYRIB, DACT2, DAGLA, DCAF8, DCLK1, DCTN2, DCTN6, DCUN1D2, DDAH2, DDHD2, DDIT4L, DDR2, DDX1, DDX25, DDX60L, DEGS2, DENND2B, DEPDC5, DEPTOR, DERL1, DGKI, DHRS3, DHX34, DHX36, DHX57, DIAPH2, DIRAS1, DIRAS2, DLAT, DLGAP1, DLK2, DNAI4, DNAJA4, DNAJC18, DNALI1, DNASE2, DNM1L, DNPEP, DOP1B, DPP10, DPP8, DPP9, DPYSL3, DRGX, DSC2, DSE, DTD1, DTX2, DTX3L, DYNC1LI1, DYNLT5, DYRK3, DZIP1L, EBNA1BP2, EDA, EDN3, EFCC1, EFNA5, EGFL7, EHD4, EID2, EIF2AK2, EIF3K, EIF4E, EIF4EBP1, EIF5A2, ELAPOR2, ELK1, ELMOD2, ELOVL1, EMILIN1, EMILIN3, EML1, EMP1, EMP3, ENAH, ENO1, ENO2, ENPP2, ENPP6, ENY2, EPHB6, EPHX1, EPS15, EPS8, ERBB2, ERBB3, ERLEC1, ERLIN1, ESAM, ESRRG, EVC2, EXOSC5, EXTL1, EXTL2, EYA2, EZR, FAAH, FAAP20, FABP5, FAF1, FAH, FAM107A, FAM131A, FAM131B, FAM133A, FAM161A, FAM167B, FAM216A, FAM217B, FAM221A, FAM228A, FAM234B, FAM78B, FAM81A, FANCC, FANCM, FARP1, FARSA, FARSB, FBLN7, FBXO25, FBXO8, FBXO9, FBXW7, FCHO1, FDPS, FERMT2, FERMT3, FEZ1, FGD4, FGF12, FGF14, FGF2, FGFR1, FH, FHOD1, FIBP, FIS1, FKBP10, FKBP14, FLNA, FMN1, FNBP1L, FNDC10, FNDC3A, FNDC3B, FNDC5, FOXJ1, FRG1, FRYL, FST, FSTL3, FSTL4, FTH1, FTL, FTSJ1, FUT8, FYCO1, FYN, FZD1, GABRA1, GABRA5, GABRB2, GABRB3, GABRD, GABRE, GABRQ, GAD2, GADD45G, GALM, GALNT10, GALNT12, GALNT6, GARNL3, GBP1, GCH1, GDPD1, GEM, GFPT2, GFRA2, GGCX, GJC2, GLCE, GLDC, GLIS3, GLMN, GLS2, GLUD1, GMPS, GNA12, GNA13, GNAI3, GNB1, GNB5, GNG12, GNG3, GOLGA3, GOLM1, GOT1, GPCPD1, GPD2, GPIHBP1, GPLD1, GPR12, GPR137B, GPR158, GPR176, GPR37, GPR6, GPR61, GPR85, GPRIN3, GREM2, GRID2, GRIN2A, GSDMD, GSK3B, GTF2A1L, GTF3C6, H1-2, H2AC11, H2AC17, H2AC4, H2BC18, H3-7, H3C12, H3C2, H3C7, HACL1, HAP1, HAPLN4, HARBI1, HCN1, HCN4, HDAC1, HEATR5B, HEBP2, HECW1, HELZ2, HENMT1, HERC2, HERC5, HGF, HHIP, HHIPL1, HIVEP2, HLA-B, HLTF, HMCN1, HMG20A, HMG20B, HMGN1, HMOX1, HPF1, HR, HS3ST5, HSD11B1, HSFY1, HSFY2, HSPA12B, HSPB1, HSPB8, HSPD1, HTR3B, HYLS1, ICA1, IDH3A, IFI16, IFI6, IFIH1, IFNA21, IFT52, IGDCC4, IGFBP2, IGFBP5, IGSF21, IKBIP, IL17REL, IL33, IL36R, IL4I1, IL6ST, INA, INAVA, ING1, INIP, INKA2, INPP5F, INPP5J, INTS14, INTU, IPCEF1, IQCC, IQSEC3, IRAK2, IRF7, IRF9, IRGQ, ISCA1, ISG15, ITFG1, ITFG2, ITGAV, ITGB3, ITIH5, ITM2A, ITPK1, ITPRIPL2, KALRN, KATNB1, KBTBD3, KBTBD4, KCNA1, KCNA2, KCNAB1, KCNAB3, KCNB1, KCNB2, KCNC3, KCNE4, KCNH8, KCNJ11, KCNK13, KCNK7, KCNQ5, KCNS1, KCNS2, KCNS3, KCTD6, KDM1B, KDM2B, KIF17, KIFAP3, KIFC1, KLF5, KLF9, KLHDC2, KLHDC3, KLHDC8B, KLHL1, KPNA3, KRABD3, KRT222, KRT33B, LACTB, LAMB1, LANCL1, LAP3, LARP6, LDAF1, LDB3, LEPROTL1, LGALS3, LGI3, LGR4, LGR5, LHFPL1, LHX2, LIMD1, LIMK2, LIMS1, LIPE, LMAN1, LMBRD1, LMTK1, LNP1, LONRF3, LPCAT4, LPIN1, LPP, LRCH2, LRP10, LRP8, LRRC61, LRRC8B, LRRC8D, LRRTM3, LRTM2, LSM6, LSR, LTBP1, LTBR, LTN1, LUZP2, LYNX1, LYRM4, LZTR1, LZTS1, MAG, MAML2, MANSC1, MAOB, MAP2K3, MAP2K7, MAP3K19, MAP3K20, MAP6D1, MAP7D3, MAP9, MAPK1, MAPK15, MAPK3, MAPK9, MAPKAPK2, MAPKAPK3, MAS1, MATN2, MBTPS2, MC4R, MCAM, MCF2, MCL1, MCOLN1, MCOLN3, MCRS1, MDFI, MDFIC, MDH1, MDK, ME1, MESD, METAP1, METRNL, METTL9, MFN1, MGARP, MGST1, MID1, MIGA1, MMD, MMP14, MOB1A, MOB1B, MOB3B, MOB3C, MON2, MORC4, MORN1, MOV10, MPPED2, MPV17L, MPZL1, MR1, MRPL1, MRPL2, MRPS9, MSI2, MSN, MTFMT, MTMR11, MTMR2, MTMR3, MYCL, MYDGF, MYG1, MYH7B, MYO16, MYSM1, N4BP3, NAA40, NABP1, NABP2, NADK2, NAE1, NAP1L2, NAP1L3, NAPG, NARS1, NBEA, NBPF10, NCALD, NCR3LG1, NDRG3, NDRG4, NDUFA12, NDUFAF5, NDUFAF6, NDUFS1, NDUFV2, NECAB1, NECAP2, NECTIN1, NECTIN2, NEDD4, NEFL, NEGR1, NEK6, NEMP2, NET1, NEUROD6, NFATC1, NFE2L2, NFIL3, NFKB2, NGEF, NIBAN1, NIF3L1, NINJ2, NIPA2, NIPAL2, NLK, NLRP1, NME5, NMI, NMU, NOS2, NOSTRIN, NOVA1, NQO1, NR2C1, NR2E1, NRBP2, NREP, NRN1, NRSN2, NRXN3, NSG1, NSMCE2, NSMCE3, NT5DC1, NT5M, NTHL1, NTN1, NTN4, NTSR2, NUAK1, NUDT11, NUDT2, NUFIP2, NUP133, NUP93, NUPR1, NXNL2, NXPH3, OAS3, OCIAD1, OPA1, OPHN1, OPN3, OPTN, ORC2, OTUB1, OXR1, P3H2, P4HA1, P4HA2, PABPC4, PACSIN2, PALLD, PALM3, PANX2, PAQR4, PARD3, PARD6A, PARD6G, PARP10, PARP12, PARP14, PARP9, PARVG, PBXIP1, PCBD1, PCDH15, PCDH20, PCLAF, PCMT1, PCOLCE2, PCP4, PCSK1, PCSK2, PCSK5, PDE10A, PDE4DIP, PDGFC, PDHB, PDIK1L, PDLIM3, PDLIM5, PDP1, PDYN, PEA15, PEBP1, PEG10, PELI2, PELI3, PEPD, PEX5L, PFDN1, PFN2, PGAM2, PGAP1, PHF11, PHF21B, PHYHIPL, PID1, PIDD1, PIGK, PIGU, PIGX, PIK3C3, PIK3CB, PIK3R1, PIP5K1A, PIR, PITPNA, PJA2, PKNOX1, PKNOX2, PLA2G15, PLAAT4, PLAUR, PLB1, PLCB1, PLCB3, PLCD1, PLCE1, PLD6, PLEKHA4, PLEKHB2, PLEKHG2, PLEKHG3, PLEKHH1, PLEKHO2, PLLP, PLOD1, PLOD2, PLP1, PLSCR1, PLSCR4, PLTP, PLXDC1, PLXNA2, PML, PMP2, PNMA5, PNMA8B, PNP, PNRC2, POLR2J2, POLR3E, POP7, POR, POU6F1, PPARGC1A, PPBP, PPIA, PPIP5K2, PPME1, PPP1R14B, PPP1R14C, PPP1R18, PPP1R3B, PPP2R5A, PPP3CA, PPP3CB, PRDM2, PRDX1, PREB, PREP, PRICKLE1, PRKAB2, PRKACB, PRKAR1A, PRKAR1B, PRKAR2B, PRKCB, PRKCE, PRR18, PRR4, PRRG1, PRRT3, PRRX1, PRSS12, PSD4, PSMA4, PSMA5, PSMB2, PSMB8, PSMD12, PSMD7, PSME2, PSME3IP1, PSMG3, PTBP1, PTBP3, PTCHD1, PTCHD4, PTH2R, PTK2B, PTPDC1, PTPN13, PTPN5, PTPRD, PTPRZ1, PTTG1, PTTG1IP, PVALB, PXDC1, PXN, PYCR1, R3HDM2, RAB11A, RAB13, RAB20, RAB29, RAB31, RAB37, RAB38, RAB39A, RAB3GAP2, RAB3IL1, RAB4B, RAB8B, RABEPK, RALGAPA1, RAMAC, RAMP1, RAP1B, RAP2B, RASGRF1, RASSF8, RAVER2, RBFOX1, RBM12B, RCAN2, RCOR3, RDH10, RELA, RELL2, RFTN1, RGPD3, RGS4, RGS7, RHBDL3, RHOBTB1, RHOBTB2, RHOBTB3, RHOC, RHOD, RHPN2, RIC8A, RIGI, RILP, RILPL2, RIMKLA, RIOK1, RIPOR2, RIT1, RMND5B, RNASE1, RNF114, RNF157, RNMT, ROBO4, ROM1, RP2, RPGRIP1L, RPH3A, RPL18, RPL28, RPL36, RPL6, RPN2, RPS10, RPS11, RPS19, RPS27L, RPS3, RRAGA, RRAGD, RREB1, RRN3, RTKN2, RTN4, RUBCNL, S100A10, S100A16, SACK1G, SAE1, SAFB2, SAMD12, SAMD13, SAMD4A, SAMD9L, SAMM50, SAP30L, SARS2, SAT1, SBF2, SBK1, SBNO2, SCAI, SCAMP1, SCAMP5, SCHIP1, SCN1A, SCN1B, SCN2A, SCN8A, SCN9A, SCRIB, SCRT1, SCRT2, SCX, SCYL2, SDC1, SDC2, SDCBP, SDIM1, SEC14L5, SEC16B, SEC23A, SEC61A1, SECISBP2, SEMA4C, SEMA7A, SERINC3, SERP1, SERPINE1, SERPING1, SERTAD4, SESN2, SETD4, SEZ6L2, SFMBT2, SFN, SGIP1, SGK2, SGSH, SH2D7, SH3BGRL3, SH3TC2, SHC1, SHD, SHLD1, SHROOM1, SKIC3, SLA, SLC10A4, SLC12A2, SLC15A3, SLC1A4, SLC22A15, SLC24A2, SLC25A12, SLC25A15, SLC25A3, SLC25A36, SLC25A39, SLC25A4, SLC25A40, SLC25A43, SLC26A11, SLC27A4, SLC29A1, SLC2A12, SLC2A4, SLC2A4RG, SLC35B4, SLC35G1, SLC35H1, SLC36A1, SLC38A1, SLC38A11, SLC38A5, SLC3A2, SLC41A1, SLC44A3, SLC45A1, SLC4A8, SLC6A6, SLC6A7, SLC7A11, SLC7A6OS, SLC8A1, SLC8B1, SLCO2A1, SMAD1, SMAD3, SMARCA1, SMARCD3, SMG1, SMG6, SMIM14, SMIM30, SMIM43, SMO, SNAP25, SNX14, SOAT1, SOD2, SORT1, SOX2, SOX4, SOX6, SP110, SPAG5, SPAG6, SPART, SPATS2L, SPIN3, SPPL2B, SPR, SPRY1, SPRYD7, SPTLC3, SPTSSB, SPTY2D1, SQOR, SQSTM1, SRGAP1, ST13, ST8SIA1, ST8SIA5, STAC2, STAT3, STAT4, STIP1, STK17A, STK17B, STK32A, STN1, STON2, STRADA, STRBP, STX1B, STX2, STX3, STXBP5L, SUCLA2, SV2A, SV2B, SWAP70, SYCP2, SYNPO2, SYT12, SYT13, SYT17, SYT2, SYT3, TACR3, TADA1, TADA2A, TAF7L, TAP1, TARBP1, TAS2R39, TATDN2, TBC1D14, TBC1D7, TBL1X, TCEA1, TCEA3, TCEAL9, TENT4B, TENT5A, TEP1, TESC, TESPA1, TEX47, TF, TG, TGFB2, TGFBR3, TGIF1, THAP2, TIE1, TIGD3, TIMM17A, TIMP1, TIMP2, TINCR, TIPE3, TJP3, TKT, TLE1, TLN1, TM7SF2, TMC1, TMCO4, TMED5, TMED9, TMEM100, TMEM121B, TMEM125, TMEM167B, TMEM169, TMEM176A, TMEM176B, TMEM179, TMEM204, TMEM255A, TMEM26, TMEM263, TMEM38A, TMEM41A, TMEM47, TMEM63A, TMEM63B, TMOD3, TMTC4, TMX4, TNFRSF10B, TNFRSF10D, TNFRSF11B, TNFRSF12A, TNFRSF1A, TNFSF13B, TNIP1, TNIP2, TNNT2, TOP1, TOPBP1, TOR1A, TOR1AIP2, TOR1B, TOX3, TPD52L2, TPP1, TPP2, TRIM14, TRIM21, TRIM25, TRIM27, TRIM37, TRIM4, TRIM5, TRIM52, TRIM56, TRIM6, TRIP13, TRMT9B, TRPC3, TRPS1, TSLIG1, TSNAX, TTC23L, TTLL7, TTYH2, TUBA4A, TUBB2B, TUBG1, TUBG2, TWF2, TXLNA, TXNDC16, TXNRD1, TYSND1, TYW5, U2AF2, UBA3, UBE2L6, UBE2N, UBE2QL1, UBE3A, UBL7, UBLCP1, UBTD1, UCHL5, UGDH, UGT8, UNC119, UNC5A, UNC93B1, UNG, UPF1, UPP1, UQCRC1, UQCRH, USP16, USP18, USP32, USP33, USP46, UVRAG, VAMP1, VASP, VDAC2, VDAC3, VGLL4, VIM, VPS11, VPS33A, VPS36, VPS37D, VPS4B, VSNL1, VSTM5, VWC2, WBP1L, WDPCP, WDR1, WDR12, WDR35, WDR54, WDR6, WDR70, WDR75, WEE1, WSCD1, WWTR1, XPO1, YAP1, YEATS4, YIPF6, YKT6, ZBBX, ZBED5, ZBTB10, ZBTB8B, ZC3HAV1, ZCCHC18, ZCCHC2, ZDHHC17, ZFAND6, ZFP14, ZFP36L1, ZFR, ZFYVE16, ZIC3, ZMYM1, ZNF217, ZNF223, ZNF25, ZNF33A, ZNF365, ZNF385B, ZNF468, ZNF48, ZNF487, ZNF516, ZNF706, ZNF711, ZNF804B, ZNF836, ZSCAN18

Column: 12035_2025_4900_MOESM1_ESM.xlsx-BD_Gandal-BD_Gandal
Genes (926): A1BG, A2M, ABCA8, ABCB1, ABCG2, ACADS, ACBD5, ACE, ACKR1, ACO1, ACOT9, ACTG1, ACTL10, ACVR1, ACVR1B, ADAMTS2, ADAP2, ADGRG2, ADGRG6, ADM5, ADPRHL1, AGPAT2, AJUBA, AKAP12, AKR7A2, AKT1, AKT1S1, ALKBH2, ALOX12B, ALOX15B, ALOXE3, ALPL, ALS2CL, AMACR, AMFR, AMH, AMT, ANGPTL2, ANGPTL4, ANKDD1A, ANKMY2, ANKRD16, ANKRD44, ANKRD65, ANLN, ANXA7, AP1G2, AP1M1, APLF, APOL3, ARAP2, ARAP3, ARF1, ARHGAP20, ARHGAP39, ARHGAP8, ARHGEF10, ARID5A, ARL2, ARL4D, ARRDC3, ASAH2, ASAP3, ASB6, ASGR1, ASMTL, ASPG, ASPN, ATAD2, ATAD3A, ATG4C, ATM, ATOH7, ATP6V1F, ATP6V1G2, ATP6V1H, ATPSCKMT, ATXN7L3B, AVPI1, AZGP1, B3GNT8, BAG4, BAG6, BAIAP3, BBC3, BCL7A, BEX2, BIN2, BLCAP, BLNK, BLVRA, BLVRB, BMERB1, BRF2, BROX, BTG1, BTG3, C14orf132, C15orf40, C19orf25, C1QTNF7, C1orf94, C20orf203, CA2, CACNA1H, CACNA2D3, CACNG1, CACTIN, CALML4, CALY, CAMKV, CAPN5, CARD19, CARD8, CARTPT, CASP10, CASP12, CATSPERZ, CCDC125, CCDC127, CCDC160, CCDC28A, CCDC74A, CCL3, CCL4, CCL5, CCNB1IP1, CCND1, CCNF, CCNO, CD244, CD33, CD34, CD84, CDC42EP3, CDH1, CDH18, CDH3, CDK20, CDKN1A, CDYL, CEBPD, CELSR1, CEP104, CEP57, CERKL, CES4A, CETP, CHAF1B, CHCHD6, CHI3L1, CHPF, CHRDL1, CHST1, CHTF18, CIART, CILP2, CISH, CLDN1, CLEC14A, CLGN, CLUH, CMSS1, CMTR2, CNBP, CNST, CNTN6, CNTNAP2, COBLL1, COG5, COL6A6, COL8A2, COQ7, CPED1, CPO, CREB1, CRISPLD1, CROCC, CRY2, CRYL1, CSKMT, CSN1S1, CSRNP1, CSRNP3, CWF19L1, CX3CR1, CXCL12, CYB561, CYB561D1, CYB5D2, CYP26B1, CYP46A1, CYSLTR1, CYYR1, DACH2, DAGLB, DAPK1, DAPK3, DAW1, DBN1, DCAF4, DCAKD, DCBLD1, DCDC2, DCP2, DCUN1D2, DDAH2, DDB1, DDIAS, DDIT4, DDX25, DENND11, DEPDC7, DGAT2, DGKG, DGKQ, DGUOK, DHRS4, DHRS4L2, DHRS7, DHX33, DHX35, DHX58, DKK3, DNAH2, DNAJC15, DNAJC21, DNAJC28, DOCK10, DPEP2, DPH1, DPH3, DPP7, DTX4, DUSP26, DUSP9, DYM, DYNLT2, DZIP1, EARS2, EBF1, EEF1D, EEF2K, EI24, EID2B, EIF3L, EIF4G2, ELK1, ELL, ELOB, EMCN, ENTPD6, EPHA8, EPN1, EPS15, ERGIC3, ERVMER34-1, ESAM, ETV4, EXO5, EXOC3L4, F8A1, F8A2, F8A3, FAABTP, FAHD2A, FAHD2B, FAM110A, FAM111A, FAM194C, FAM20C, FAM234B, FASTKD5, FBXL8, FBXO21, FBXO39, FBXO6, FBXO9, FCGR3B, FCHSD1, FCRLB, FCSK, FERMT1, FHIP1A, FKBP14, FKBP5, FKBP8, FKRP, FLI1, FLYWCH1, FMNL1, FNTA, FOXC1, FOXO3, FOXRED1, FOXS1, FPGT, FRMPD3, FUT1, FYTTD1, G2E3, GADD45B, GADD45G, GAL3ST4, GALK1, GALNT16, GALNT7, GAN, GAPT, GAS2L3, GASK1A, GATA2, GBP4, GCAT, GCK, GET4, GGPS1, GGT7, GIMAP6, GIMAP7, GIMAP8, GINS2, GLB1L2, GLRA1, GLRX, GLTP, GOLGA6A, GOLT1A, GPBP1L1, GPNMB, GPR137C, GPR151, GPR17, GPR34, GPR6, GPR85, GRAMD1A, GRB14, GRIK2, GRIN1, GSTO2, GTF2I, GTF2IRD1, GTPBP1, GTPBP8, GZMA, H2AC25, H2AJ, H2BC15, H2BC3, HAPLN3, HAUS7, HAUS8, HDDC2, HECA, HEXA, HGS, HHEX, HILPDA, HIP1, HMCN1, HMGB2, HMGN2, HMGXB3, HPCAL1, HPGDS, HR, HSD11B1, HSD17B14, HSF2, HTR1D, HTR2B, HTR5A, HTR7, IBA57, ICAM5, IDNK, IGDCC4, IGFBP4, IGSF3, IGSF6, IGSF8, IKBKG, IL13RA2, IL17RC, IL7R, ING1, INO80B, INTS10, INTS11, IRF2BPL, ITGA2B, ITM2A, ITPKC, IVNS1ABP, JAGN1, JAK3, JKAMP, JPH1, JUN, KATNB1, KCNA5, KCNG2, KCNIP4, KCNJ16, KCNK1, KCNK2, KCTD2, KDF1, KDM1A, KIAA0319L, KIAA1549, KIF21B, KIRREL3, KLHL15, KLHL36, KLKB1, KLRC3, KLRC4, KLRK1, KMT5A, KMT5B, KPNA5, KRABD1, KRABD4, KREMEN2, KSR2, KYAT1, LANCL3, LDLRAD3, LEF1, LETMD1, LGALS3, LGMN, LGR6, LIMK2, LIN7A, LIN7B, LINGO2, LIPG, LIPH, LMBR1L, LMNB1, LMO2, LNP1, LONRF3, LOX, LPAR5, LPAR6, LPIN1, LPXN, LRAT, LRIG3, LRP11, LRP2BP, LRRC17, LRRC37A3, LRRC43, LRRC53, LRRC75A, LRRC8C, LRRN1, LRRN3, LSR, LUC7L2, LYL1, LYPD8, LZTS3, MACROD1, MACROH2A1, MAD1L1, MAFG, MAGED4B, MAGEE2, MAN1C1, MAP2K2, MAP2K3, MAP3K1, MAP3K6, MARK4, MARVELD2, MCFD2, MCM6, MDK, MECOM, MED21, MED9, MEF2C, METAP2, METTL22, METTL26, MGAT4A, MICA, MIEF2, MKNK1, MKRN2, MLF2, MMP2, MOSPD2, MPEG1, MPG, MPP3, MPZL2, MR1, MRC2, MRNIP, MRPL47, MSRB2, MT1A, MT1M, MT1X, MT2A, MTG2, MTMR11, MYCL, MYCT1, MYH7, MZT2A, N4BP2, N4BP2L1, NAA35, NANS, NARS2, NAXD, NCAPH2, NCK2, NCKIPSD, NCOA5, NEK10, NELFB, NETO2, NFE2L3, NIM1K, NIPSNAP1, NISCH, NKAIN1, NKG7, NKX6-1, NLRP1, NMD3, NMRAL1, NOTUM, NPHP4, NPRL2, NR1D1, NR1I2, NSA2, NTRK1, NUDT10, NUDT11, NXF1, OCLN, OGDHL, OLFML1, OPA3, OPRL1, OR8S1, OSBPL3, OTOGL, OTOS, OTUB1, OVGP1, OXCT2, OXNAD1, P2RY12, P2RY13, PAFAH1B3, PAFAH2, PALM2AKAP2, PANK4, PARM1, PAX8, PCDH12, PCDH17, PCDHGA2, PCDHGC4, PDE5A, PDK1, PDS5A, PELP1, PER1, PEX1, PEX14, PEX16, PEX19, PGAM2, PGM5, PGR, PHLDB3, PHYHD1, PIK3R5, PIM1, PISD, PIWIL2, PKD1L1, PKIA, PLA2G15, PLCG2, PLCH1, PLD1, PLD3, PLPPR1, PLSCR1, PLXNA3, PNCK, PNMA2, POLL, POLR1E, POMGNT2, PORCN, PPARG, PPAT, PPIL3, PPL, PPM1J, PPM1K, PPP1R3B, PRAF2, PRELID2, PRF1, PRKAB1, PRKAB2, PRKG1, PRMT9, PRR5L, PRX, PTK2B, PYGB, PZP, QPCT, RAB15, RAB20, RAB34, RAB3D, RABGEF1, RABGGTB, RABIF, RAC3, RADIL, RAE1, RASA3, RASD1, RASGRF2, RASL11A, RASSF3, RASSF5, RBM11, RBM4B, RBP4, RCBTB2, RCL1, RCN3, RCSD1, REEP6, RERE, RERGL, RESP18, REXO2, RFLNB, RGS14, RHBDL1, RHCG, RHOBTB1, RIOK1, RLF, RLIM, RNF125, RNF212, RNF41, ROBO3, RPL15, RPL18, RPL35, RPL4, RPL5, RPL8, RPLP0, RPP38, RPS6KA2, RPS8, RPSA, RRM1, RUMY1, RUSF1, RWDD4, S100A6, SACK1G, SAMD15, SAMD5, SAMD8, SAMD9, SCAND3, SCIMP, SDC4, SDCBP2, SDHA, SDHAF1, SELENOM, SELENOP, SELPLG, SEMA3F, SEMA3G, SERPINA3, SERPINB2, SERPING1, SERTAD4, SESN1, SFN, SFRP4, SGSH, SGTA, SH2D5, SH2D6, SH3BP1, SHMT1, SIGIRR, SIN3B, SLC11A1, SLC12A2, SLC22A17, SLC25A26, SLC25A6, SLC26A11, SLC27A3, SLC2A4, SLC2A4RG, SLC30A5, SLC35D1, SLC39A4, SLC41A3, SLC45A2, SLC7A3, SLC8A3, SLC9A5, SLFN12, SLTM, SMARCD1, SMG6, SMYD2, SNAP47, SNCB, SNRPB, SOCS3, SORD, SOX17, SPN, SPRN, SPRY4, SPTLC1, SRGAP2, SRSF10, SRSF6, ST14, ST3GAL6, ST6GAL2, STAT4, STIMATE, STKLD1, STN1, STX5, STX7, STXBP3, SUCNR1, SUSD3, SYMPK, SYNE3, SYPL1, SYT15, TAB1, TAF1D, TAGAP, TAGLN3, TBCEL, TBL1XR1, TBX18, TCEA2, TCEA3, TDRD9, TEAD3, TEF, TELO2, TENM2, TFAP2E, TFDP1, TFRC, TGFBR2, THAP1, THAP10, THAP8, TICAM1, TIMM17B, TIMM8A, TIMP1, TIPARP, TIPE2, TLR6, TM4SF18, TMC5, TMEFF2, TMEM106A, TMEM121B, TMEM123, TMEM130, TMEM167A, TMEM167B, TMEM169, TMEM179, TMEM200A, TMEM229A, TMEM243, TMEM273, TMEM45B, TMEM50A, TMEM59L, TMEM68, TMEM9, TMOD1, TMSB10, TNFRSF10B, TNFRSF12A, TNFRSF1A, TNFSF10, TNFSF9, TNIP2, TNPO2, TNXB, TOM1, TOX, TP53I13, TPSB2, TPST1, TRAF3IP3, TRAP1, TRIB2, TRIM27, TRIM59, TRIM7, TRIP10, TRIQK, TRPC3, TSHR, TSPYL1, TTC22, TTC28, TTC32, TUBA3D, TUFT1, TULP2, UBA7, UBL4A, UBTD1, UBXN11, UGT8, UNC45A, UPF1, URGCP, USP11, USP16, USP20, USP35, USP39, USP6NL, UTRN, VANGL1, VASH1, VASH2, VASN, VEZF1, VIT, VNN2, VPS33B, VPS37A, WASHC5, WBP2NL, WDFY4, WDR25, WDR91, WFS1, WIPF3, WNT2B, WNT3, WNT6, WNT9B, XAB2, XAF1, XK, YIPF4, YPEL5, ZBTB11, ZC3H11A, ZCCHC12, ZCCHC18, ZDHHC18, ZER1, ZFP3, ZFR2, ZFYVE28, ZIC3, ZMPSTE24, ZMYND8, ZNF124, ZNF14, ZNF181, ZNF189, ZNF215, ZNF274, ZNF304, ZNF317, ZNF331, ZNF37A, ZNF385C, ZNF397, ZNF442, ZNF492, ZNF546, ZNF550, ZNF552, ZNF687, ZNF697, ZNF74, ZNF821, ZNF831, ZNRF1, ZRANB3, ZSCAN12, ZSCAN29

Column: 12035_2025_4900_MOESM1_ESM.xlsx-Wei_Cortical_DEPs-Wei_Cortical_DEPs
Genes (113): ACO2, AFDN, ALB, ALDH7A1, ALDOC, ANXA5, ANXA6, APEX1, AQP4, ARHGAP21, ARHGEF12, ATP1A2, ATP2B2, ATP6V1G1, BSN, CACNA1E, CADPS2, CHCHD3, CHCHD6, CKB, CLYBL, CNP, COPA, CPNE7, CSNK1G3, DBI, DCLK1, DHX9, DNPEP, DPP10, DPP6, EFHD2, EMC8, EPN2, ERMN, FAF2, FKBP15, GLTP, GMPPB, GOT1, GPRIN1, H3-5, H4C9, HADHA, HK1, HNRNPA1, HNRNPC, HNRNPL, HSPA1B, IARS2, INA, ITPKA, IVD, KRT10, LSAMP, MACF1, MAG, MAP2, MAP6, MBP, MDH1, ME3, MPST, MYH9, MYO5A, NECAB2, NEFL, NEFM, NME1, NNT, NOP56, PALM, PCK2, PDIA6, PEX5L, PHGDH, PLP1, PPP1R7, PRKAR1A, PRKAR2A, PRKCD, PRXL2A, PSD3, PTK2B, RAP1GDS1, RAPH1, RBMXL1, RIMS2, RPH3A, SCG2, SH3BGRL3, SLC1A2, SNAPIN, SPTBN2, SRGAP3, SRRM2, STIM1, STIP1, STK24, STX1A, STX1B, STXBP1, TBC1D10B, THY1, TMEM121B, TOM1L2, TUBB, TXNDC12, TXNRD2, UBE3A, VCAN, WIPF3, YARS1

Column: 12035_2025_4900_MOESM9_ESM.xlsx-Predicted_targets_of_miRNA_DW-Predicted_targets_of_miRNA_DW
Genes (468): ABCF2, ABHD10, ACP2, ACSL6, ACTA2, ACTR1A, ADAMTS14, ADAMTS15, ADAMTS2, ADSS2, AGO2, ALDH1A3, ANAPC16, ANLN, APP, ARHGDIA, ARID4B, ARL2, ASXL2, ATAT1, ATF6, ATG9A, ATOH8, BAMBI, BCL2, BCL2L1, BCL2L11, BCL2L2, BDNF, BIRC5, BLMH, BLNK, BMI1, BMP2, BMPR2, BNIP2, BRCA1, C9orf152, CA12, CACNA2D1, CADM1, CALU, CAMP, CAMTA1, CAPRIN1, CARD8, CASP1, CASP3, CASR, CAT, CCL2, CCL20, CCN1, CCNA2, CCND1, CCND2, CCND3, CCNE1, CCNF, CCR3, CD1D, CD40, CD44, CD47, CDC14B, CDC25A, CDK5RAP1, CDK6, CDK7, CDKN1A, CDKN2A, CDKN3, CEBPB, CEP63, CFH, CFL2, CHEK1, CHORDC1, CHUK, CLCA2, CLDN12, COL13A1, COL1A1, COL1A2, COL4A1, COL4A2, COL4A5, COL5A1, COL5A2, COL8A1, COX4I2, CPAP, CREB1, CREBL2, CRHBP, CRIM1, CRTAP, CSHL1, CXCL12, CXCL3, CXCL5, CXCL8, CXCR4, CYCS, DAAM2, DAZAP2, DIPK1A, DLX3, DMTF1, DNAJB4, DNMT3A, DTD1, E2F1, E2F2, E2F3, E2F6, ECHDC1, EGFR, EGLN2, EGR2, EIF2B2, EIF4E, EIF4G2, ERBB4, ESR1, ETS1, F2, FADD, FBXO32, FGF10, FGF2, FGF7, FGFR1, FGR, FHOD3, FLT3, FMN1, FMN2, FMNL3, FN1, FNDC3B, FOXP3, FUBP1, FYN, GALNT13, GALNT7, GFM1, GFPT1, GNL3L, GOLGA5, GOLPH3L, GPAM, GRB10, GRB2, GRN, GSTM4, GTF2H1, H2AX, HACE1, HARS1, HBP1, HCK, HDHD2, HERC6, HES1, HEY1, HIF1A, HIF1AN, HIPK3, HK2, HMGA1, HMOX1, HOXA11, HPF1, HSF2BP, HSP90B1, HYAL3, IFNG, IFRD1, IGF1, IGF1R, IGF2R, IKZF4, IL10, IL12RB2, IL1B, IL1R1, IL1RAP, IL1RAPL2, IL2, IL36B, IL36R, IL6, IL6R, IPO4, IRAK1, IRAK2, IRF5, ITCH, ITGA2, ITGA5, ITGA6, ITGB8, JAK1, JARID2, JUN, KCNN4, KIF23, KIT, KITLG, KPNA3, KRT14, KRT16, KRT17, KRT81, KRT86, LALBA, LAMC1, LAMTOR3, LAMTOR5, LATS2, LBP, LCK, LDAH, LDHA, LMNB1, LOXL2, LOXL4, LTF, LUZP1, LYN, LYPLA2, LYSET, MAP2K1, MAP2K4, MAP3K12, MAPK14, MAPK3, MBP, MCL1, MCM10, MCPH1, MDH2, MEF2D, MET, MGAT4A, MICA, MLLT11, MMP13, MMP16, MMP3, MMP9, MOV10, MR1, MRPL20, MSH2, MTA2, MTNAP1, MTOR, MYB, MYH11, MYLIP, NAA15, NAPG, NCOA3, NEUROD1, NFIA, NFIX, NFKB1, NFKBIA, NID1, NID2, NIPAL2, NLGN1, NOS2, NOTCH1, NOTCH2, NOVA1, NPPA, NPR3, NR4A3, NT5DC1, OGT, OLFML1, OMA1, OSGEPL1, P3H1, PA2G4, PAFAH1B2, PAK4, PAK5, PANX1, PAX8, PBLD, PCDH17, PDCD4, PDCD6IP, PDGFA, PDGFB, PDGFRA, PDIK1L, PFKM, PGLYRP1, PHKB, PHLDB2, PISD, PKD2, PLAG1, PLAU, PLEC, PLEKHA4, PLK1, PLOD2, PMP22, PMS1, PNN, PNP, PNPT1, POLE2, PON2, POU4F2, PPARA, PPARG, PPIF, PPP2R2A, PPP2R5C, PRDX6, PRIM1, PSAT1, PTAFR, PTEN, PTGES2, PTGS2, PTK2, PTK2B, PTPN11, PUDP, PURA, PWWP2A, PXN, PYGO2, RAB21, RAB30, RAB9B, RAD51C, RAD54L, RAF1, RARS1, RASA1, RB1, RBL2, RECK, RELA, RFT1, RGS5, RHOA, RHOC, RHOT1, RICTOR, RIDA, RNASEL, RNF144B, RNH1, RPS6, RPS6KB2, RTN4, RUNX1, RUNX2, S1PR1, SATB2, SDCBP2, SEC24A, SELE, SEPTIN3, SERPINE2, SFTPD, SHOC2, SKAP2, SLC12A2, SLC16A3, SLC16A6, SLC1A3, SLC25A22, SLC35A1, SLC35B3, SLC38A1, SLC38A5, SLC7A1, SMAD1, SMAD3, SMAD4, SMAD5, SMO, SOST, SPARC, SPI1, SPTLC1, SQSTM1, SRC, SRF, SRPRA, SRPRB, SRSF2, STAT1, STAT3, STK40, SUZ12, SYT1, TAC3, TAGLN, TBX21, TCIM, TGFBR1, TGFBR2, TIA1, TIMELESS, TLR1, TLR10, TLR4, TLR7, TLR9, TMEM109, TMEM43, TMSB15A, TMT1A, TNF, TNFAIP3, TNFSF9, TNRC6B, TNRC6C, TOMM34, TP63, TP73, TPI1, TPM3, TPPP3, TRAF6, TRIM14, TRMT13, TRPS1, TUSC2, TXN2, TXNIP, UBE2Q1, UBE2S, UBE4A, UCP2, UGDH, UGP2, UHRF1, UTP15, VCAN, VEGFA, VIM, VPS45, VTI1B, VWCE, WEE1, WIPF1, WNT3A, WT1, YAP1, YES1, YIF1B, ZBTB7A, ZNF559, ZNF622, ZYX

Column: 12035_2025_4900_MOESM9_ESM.xlsx-Predicted_targets_of_miRNA_UP-Predicted_targets_of_miRNA_UP
Genes (286): AARSD1, ABCG2, ACP1, ADAMTS14, ADAMTS15, ADAMTS2, ADGRG1, ADORA2B, AFF3, AGO1, AGO2, AGO3, AGO4, AICDA, AKAP8, ANAPC1, APP, ARID4B, ATAD3B, ATP6V0A1, ATP6V1F, AURKB, BACE1, BAMBI, BAX, BBC3, BCL2, BCL2L1, BCL2L11, BCL7A, BLACAT1, BMP2K, BMPR2, BNIP2, BSG, CALCOCO2, CAMTA1, CAPG, CARHSP1, CASP3, CCN2, CCND1, CCNE1, CCNE2, CD44, CDC25A, CDC42, CDCA4, CDIPT, CDK6, CDKAL1, CDKN1A, CDKN1C, CDKN2AIP, CEBPA, CEMIP2, CHMP2A, CIAO2A, CNOT6, CNOT7, COIL, COL1A1, COL1A2, COL4A1, COL4A2, COL4A5, COL5A1, COL5A2, COL8A1, COMMD9, CREB1, CRIM1, CRKL, CRTAP, CSDE1, CSNK1D, CTNNBIP1, CXCL8, CYP1B1, DAD1, DDX20, DHX57, DICER1, DNMT3A, DOCK5, DRD3, DSP, DUSP12, DUSP23, E2F1, E2F2, E2F3, EGR2, EIF3J, EIF4G2, ENPP6, ESR1, F2, FADD, FADS2, FANCD2, FASN, FBXW11, FBXW7, FNDC3A, FNDC3B, FOXO1, GAK, GCA, GEMIN7, GRB2, GRPEL2, GSK3B, GTPBP3, GYS1, HBP1, HIF1A, HIPK3, HMGA1, HMGA2, HMOX1, HSF2, HYOU1, ICOS, IFI16, IFIT5, IFRD1, IGF1, IGF2BP1, IGF2BP2, IGF2BP3, IGFBP5, IKZF1, IPO4, ITCH, ITGA5, ITGB3, JAK1, KCNJ16, KIT, KLK10, KRAS, KRT19, LAMC1, LIN28A, LOXL2, LOXL4, MAP2K4, MAP3K12, MAPK12, MAPK7, MAPRE1, MARS2, MDM2, MED28, MEF2C, MEF2D, MICA, MLLT1, MMP13, MMP3, MRM1, MRPS24, MRPS33, MTDH, MTPN, MTRR, MYC, MYLIP, NCOA3, NEDD4, NF2, NFIA, NID1, NID2, NOTCH1, NRAS, NXN, ODC1, OSBPL2, OSBPL8, OTULINL, P3H1, PAK5, PCGF1, PDGFA, PDGFB, PDPK1, PEX7, PGRMC1, PHB1, PIAS3, PKD2, PKMYT1, PLAG1, PLEC, PLK1, PLOD2, PMAIP1, POLD2, POLR2C, PPARG, PPP1R7, PRC1, PRDM1, PRIM1, PRRC2A, PTEN, PTGS2, PTPN11, PURA, PXDN, PXN, PYGO2, RAB1B, RABGAP1L, RASA1, RB1, RBL2, RBM19, RDH10, RFFL, RHOB, RHOG, RPP38, RRP8, RTCA, RUNX1, RXRA, S1PR1, SCYL1, SEPTIN3, SERBP1, SIGMAR1, SLC1A4, SLC25A1, SLC25A13, SLC25A24, SLC25A32, SLC38A1, SMAD3, SMAD4, SMAD5, SMC1A, SMOX, SNAP23, SPARC, SPCS3, SPRYD4, SRF, SRM, ST14, STAT3, SYPL1, TAF9B, TAGLN, TBC1D2, TGFBR1, TGFBR2, THBS1, THRB, TLR4, TLR7, TNF, TOP2A, TP63, TPM1, TPM2, TRIM71, TRMT1, TTC9C, TUSC2, TWF1, TYMS, UGT8, UHRF1, VCAN, VEGFA, VIM, VPS39, VSNL1, WEE1, WNT1, ZBTB10, ZBTB7A, ZEB2

Column: 12035_2025_4900_MOESM9_ESM.xlsx-DEGs_miRNAtargets_intersections-DEGs_DW_vs_miRNA_UP_targets
Genes (13): ACP1, BMP2K, CCND1, CDC25A, DOCK5, ENPP6, IFI16, MAPRE1, MICA, ODC1, TPM1, TRMT1, TYMS

Column: 12035_2025_4900_MOESM9_ESM.xlsx-DEGs_miRNAtargets_intersections-DEGs_UP_vs_miRNA_DW_targets
Genes (15): CCNA2, CD47, CXCR4, DMTF1, ETS1, FGF7, GRN, LOXL2, NFKB1, PLK1, PTGS2, SHOC2, SLC16A6, SLC38A1, SPARC

Column: 12035_2025_4900_MOESM12_ESM.xlsx-UP_DEmiRNAs-Genes
Genes (23): AGO2, APP, ATP6V1F, BCL2L1, CASP3, CD44, CDC42, CRKL, DICER1, DRD3, GSK3B, IGF1, ITGA5, ITGB3, LAMC1, NEDD4, NOTCH1, OSBPL2, PIAS3, SNAP23, SPARC, STAT3, TBC1D2

Column: 12035_2025_4900_MOESM14_ESM.xlsx-DEGs-miRNA_interactions_IPA-DEGs_DW_miRNA_UP
Genes (106): ACOX1, AR, ATF3, ATM, BAX, BCL2L1, BCL6, BHLHE40, BMI1, BRCA1, CCND1, CCNE1, CDK1, CDK2, CDKN1A, CDKN1B, CDKN2A, CEBPA, CEBPB, CTNNB1, E2F1, E2F2, E2F3, E2F4, EGR1, EGR2, ELK1, EP300, ESR1, EZH2, FABP4, FAS, FLI1, FOXO3, GADD45A, HDAC1, HDAC2, HDAC3, HDGF, HIF1A, HNF4A, IFNG, IL10, IL1B, IL6, IRF2BP1, JUN, KDM2B, KDM4A, KDM5B, MAX, MDM2, MDM4, MEN1, MTDH, MYB, MYC, MYOCD, NFATC2, NFKB1, NFKB2, NFKBIA, NPM1, NR0B2, NR3C1, PGR, PITX2, PKM, PPARA, PPARG, RB1, RBBP4, RBFOX2, RBL1, RBPJ, REL, RELA, RELB, REST, RICTOR, RUNX1, RUNX2, SIN3A, SIRT1, SIX1, SMAD3, SMAD4, SMARCA4, SOCS3, SP1, SPI1, SRF, STAT1, STAT3, STAT6, TBX21, TFAP2A, TGS1, THRB, TNF, TP53, TP63, TP73, TWIST1, YAP1, YY1

Column: 12035_2025_4900_MOESM14_ESM.xlsx-DEGs-miRNA_interactions_IPA-Unnamed_1
Genes (118): ACOX1, ADGRG1, AKT1, AR, ATF3, ATM, BAX, BBC3, BCAR1, BCL2, BCL2L1, BHLHE40, BIRC5, BRCA1, BTG2, CASP3, CASP9, CCNB1, CCND1, CCNE1, CDK1, CDK2, CDK4, CDK6, CDKN1A, CDKN1B, CDKN2A, CEBPA, CEBPB, CTNNB1, CXCL2, CXCL8, CYP4A11, E2F1, E2F2, E2F3, EGR1, EGR2, EP300, ESR1, EZH2, FABP4, FANCD2, FAS, FASLG, GADD45A, GCLC, GCLM, GDF15, GSTM5, GSTP1, HDAC1, HDAC2, HDAC3, HIF1A, HMOX1, HNF4A, IFNG, IL10, IL1B, IL4, IL4R, IL6, IMP4, IRF1, ITGA6, ITGB1, JUN, KLK3, MAX, MDM2, MDM4, MMP2, MTDH, MYB, MYC, NFKB1, NFKB2, NFKBIA, NIP7, NQO1, NR0B2, PGR, PKM, PPARA, PPARG, PTEN, PTGS2, RB1, RBBP4, RBL1, REL, RELA, RELB, REST, RICTOR, RPTOR, RUNX2, SIN3A, SIRT1, SMAD3, SMAD4, SOCS3, SOD2, SP1, SPI1, STAT1, STAT3, TERT, TFF1, TNF, TNFRSF10A, TP53, TP63, TP73, TWIST1, VEGFA, YAP1
